Paper: PMC13556197
Gene lists read by software from the paper's tables and supplementary files (Rummagene). Names were converted to human gene symbols, whatever the organism studied; row order is not kept.

Column: mbio.01650-26-s0006.docx-0-TABLE
Genes (6): CD82, CRYBG1, DENND2B, MMP11, SDCBP, ST7
